Paper: PMC10098162
Source: Rummagene, which extracts columns of genes from supplementary tables. Genes are given as human symbols even where the study used another organism, and not in the table's order.

Column: fnmol-16-1038816.nxml--Gene_ID
Caption: circRNAs were up-regulated, and nine circRNAs were down-regulated (Top 10 DE circRNAs shown in **Table 7**)  The top 10 DE circRNAsBRAPKIF20BDTLLRCH3HAGHSMAD4XRN1BMP2KKAT2BFAM53B; AC068896.1
Genes (10): MBNL3, SEC14L1, TPP1, TPT1, RIOK3, MACF1, ITGB2, IFNGR1, MYO5A, ASAP1

Column: fnmol-16-1038816.nxml--Source_gene_ID
Caption: circRNAs were up-regulated, and nine circRNAs were down-regulated (Top 10 DE circRNAs shown in **Table 7**)  The top 10 DE circRNAsBRAPKIF20BDTLLRCH3HAGHSMAD4XRN1BMP2KKAT2BFAM53B; AC068896.1
Genes (9): KIF20B, LRCH3, DTL, HAGH, SMAD4, BMP2K, KAT2B, BRAP, XRN1
